Source: Rummagene, which extracts columns of genes from supplementary tables. Genes are given as human symbols even where the study used another organism, and not in the table's order.

Genes (7): BATF, BATF3, LTBR, PRODH2, RASA2, SNX9, ST3GAL1
Column: v1.xml-Table_1-Candidate_gene

Paper: PMC13681519
